Gene lists read by software from the paper's tables and supplementary files (Rummagene). Names were converted to human gene symbols, whatever the organism studied; row order is not kept.

Genes (45): HELB, KCNE3, MAD2L1, NR4A1, CPE, PRIM1, PARP1, UBE2O, HEXIM1, ATP5F1C, POLA2, EIF6, SNU13, ASCC2, XPO1, AKTIP, DHX34, CRELD1, SETDB1, CAPN1, DCP2, EPB41L1, XPNPEP1, FGFR3, REPIN1, PRIM2, IGFBP3, KLF6, FRZB, PRPF38A, STK40, POLD2, DDX24, SCYL1, ULK2, POP7, HDAC6, EZH2, LRPAP1, RAE1, RBM23, POLA1, MMS19, APP, CIAO1
Column: 12864_2016_Article_3322.nxml--GENE_SYMBOL
Caption: and Gene Ontology (GO) framework databases, we uncovered 44 unique interactants for POLA2 (Table **1**)  POLA2 and its interactants based on published experimental evidenceGene of interestPOLA2InteractantsAKTIPAPPASCC2ATP5C1CAPN1CIAO1CPECRELD1DCP2DDX24DHX34EIF6EPB41L1EZH2FGFR3FRZBHDAC6HELBHEXIM1IGFBP3KCNE3KLF6LRPAP1MAD2L1MMS19NR4A1PARP1POLA1POLD2POP7PRIM1PRIM2PRPF38ARAE1RBM23REPIN1SCYL1SETDB1SNU13STK40UBE2OULK2XPNPEP1XPO1

Paper: PMC5260101
